Gene lists read by software from the paper's tables and supplementary files (Rummagene). Names were converted to human gene symbols, whatever the organism studied; row order is not kept.

Genes (45): ARAF, ATF3, BACH1, BHLHE40, CDC37, CDK4, CDK5, CDKN2D, CDKN3, CIAO1, CINP, CKS2, CSK, CSNK2B, DRG1, EDF1, ELL3, FOS, HES1, HMGN2, HNF4G, HSF2BP, MAP3K8, MAPK13, MED4, MED7, MYF6, NEK6, NFE2, NFIL3, POLR1H, POLR2C, PSMC3, PTTG1, RARA, RCAN1, RFXANK, RPL7, RPS6KA6, STK16, STK17B, TAF10, TBP, TCF21, ZNF287
Column: gkm617.nxml--Gene
Caption: is hardly detectable in vivo, we used UFDS to analyze 46 potential nuclear proteins (**Table 1**)  Proteins analyzed for SUMOylation by UFDSARAF1ATF3BACH1BHLHB2CDC37CDK4CDK5CDKN2DCDKN3CIAO1CINPCKS2CRSP9CSKCSNK2BDRG1DSCR1EDF1ELL3FOSHES1HMGN2HNF4GHSF2BPMAP3K8MAPK13MYF6NEK6NFE2NFIL3PC4POLR2CPSMC3PTTG1RARARFXANKRPL7RPS6KA6STK16STK17BTAF10TBPTCF21VDRIPZNF287ZNRD1

Paper: PMC2034454
